Paper: PMC9991512
Source: Rummagene, which extracts columns of genes from supplementary tables. Genes are given as human symbols even where the study used another organism, and not in the table's order.

Column: fcad037.nxml--Gene_symbol
Caption: Variants in Tier 2 and 3 genes were filtered (**Tables 3**)  A summary of the genes classified as tier 2 genesHGNC:11231HGNC:24526HGNC:1618HGNC:2093HGNC:888HGNC:7224HGNC:7632HGNC:497
Genes (13): ELP1, NTRK1, WNK1, SCN9A, SPTLC2, TTR, NGF, SCN11A, SEPTIN9, RETREG1, SCN10A, PRDM12, SPTLC1

Column: fcad037.nxml--HGNC_database_ID
Caption: Variants in Tier 2 and 3 genes were filtered (**Tables 3**)  A summary of the genes classified as tier 2 genesHGNC:11231HGNC:24526HGNC:1618HGNC:2093HGNC:888HGNC:7224HGNC:7632HGNC:497
Genes (8): CLTCL1, NAGLU, TRPA1, MPV17, KIF1A, CCT5, ATL1, ATL3

Column: fcad037.nxml--Gene
Caption: Variants in Tier 2 and 3 genes were filtered (**Tables 3**)  A summary of the genes classified as tier 2 genesHGNC:11231HGNC:24526HGNC:1618HGNC:2093HGNC:888HGNC:7224HGNC:7632HGNC:497
Genes (5): SCN9A, SCN11A, SCN10A, SPTLC2, SPTLC1
